Source: Rummagene, which extracts columns of genes from supplementary tables. Genes are given as human symbols even where the study used another organism, and not in the table's order.

Genes (5): MIF PROC AKT1 KPTN F12
Column: pone.0040267.s006.docx-0-response_to_wounding
Caption: all of the tumor tissue samples, where differential genes were either up- or down-regulated (**Table S1**)  Up-regulated genes in bladder tumor samples, compared to normal tissue samples. (DOCX)  Click here for additional data file

Genes (46): BRCA1 PA2G4 BRCA2 KIF2C RACGAP1 SKP2 PEMT IMPDH1 BLM TPX2 KIF15 MIF NRAS PES1 CDC7 KISS1R UHRF1 PDX1 PPARD BUB1B DLGAP5 BUB1 ERBB2 TIMELESS FGF18 CDC27 VAX1 SLC29A2 CDC25A ING1 CENPF EIF2AK1 TRAIP FASTKD4 DHCR7 RECQL4 PGF MKI67 VEGFA CDC25C TTK E2F1 VHL HGS STIL MCM7
Column: pone.0040267.s006.docx-0-cell_proliferation

Genes (47): AATF TNS4 SHISA5 FASTKD4 PIK3R2 EIF5A BIRC5 BUB1B TRAIP BCL7C STEAP3 TRAF2 ATF5 AKT1S1 RAD21 SCARB1 E2F1 MAP1S YARS1 FANCG MTFP1 PPARD FKBP8 AKT1 RAD9A DNASE1 MIF BCL2L12 CHEK2 E2F2 VEGFA ESPL1 PPP2R1A BRCA1 TOP2A TAOK2 GSK3B PROC PRKCZ FASTK NRAS MAP3K10 BCAP31 TRIB3 FAF1 VHL PML
Column: pone.0040267.s006.docx-0-apoptosis

Genes (8): IL20 IL5 IL22RA1 BCAP31 IL26 IL17RB TRAF2 SPAG4
Column: pone.0040267.s006.docx-0-immune_response

Genes (45): STMN1 TNS4 BRCA1 TUBG1 KIF2C TPX2 KATNB1 MYH14 KIFC1 SPTBN2 PPP4C PPP2R1A KIF14 MARK2 SCYL1 AURKB MYO19 ARVCF MAP1S KIF24 TUBA1C MICALL1 CENPF NHERF1 TTK TOP2A CCNB1 NARF GTSE1 LMNB2 RAE1 KPTN AKT1 SKA1 CORO1B SRCIN1 CDC20 SPAG5 RCC2 BIRC5 HOOK1 NUSAP1 PRC1 KIF20A KIF4A
Column: pone.0040267.s006.docx-0-cytoskeleton

Genes (18): BUB1B ODF2 RACGAP1 KNTC1 CDC27 ANLN CCNB2 BRCA2 KIF22 DLGAP5 ESPL1 LMNB1 SKA2 KIF15 NEK2 EIF6 BUB1 SAC3D1
Column: pone.0040267.s006.docx-0-cytoskeleton_2

Genes (22): HAPLN1 CLDN9 CAMK2N1 TROAP PPP2R1A ADAM15 TINAG FAF1 PPFIA1 TAOK2 PVR PODXL2 CLSTN3 ADRM1 ARVCF SCARB1 SRCIN1 CELSR3 KPTN NECTIN4 F12 GFUS
Column: pone.0040267.s006.docx-0-cell_adhesion

Genes (59): PSMD8 PPP2R1A FASTKD4 E2F3 KNTC1 BRCA2 CCNE2 RPS6KB2 PML HASPIN BUB1 NRAS CDK5RAP1 NUSAP1 CDC25C BIRC5 CHEK2 PKMYT1 GTSE1 FZR1 PDS5A SKP2 CDC20 DLGAP5 RCC1 TREX1 TTK VEGFA CCNB1 MCRS1 BUB1B ING1 VHL UBE2C ZWINT TIMELESS RAD9A UHMK1 PGF LIN9 FANCG CDC7 ATF5 CCNF CDC25A ANLN CENPF BRCA1 CCNT1 CDT1 TADA3 E2F2 CDC45 CCNB2 PA2G4 NEK2 CCNA2 MKI67 ESPL1
Column: pone.0040267.s006.docx-1-regulation_of_progression

Genes (58): CUL7 CDT1 RPS6KB2 UHMK1 PGF CDK5RAP1 FANCD2 SPAG5 CHEK2 POLD1 HASPIN GPS1 RAD9A TTK LIN9 PML KIFC1 CENPF VEGFA GADD45GIP1 MCRS1 STEAP3 PA2G4 RCC2 TPX2 RCC1 FANCG PES1 TIMELESS VHL PRM3 UBE2C FZR1 SUV39H1 H2AX PSMD8 KLHDC3 PPP2R1A PRC1 MCM7 CHAF1A CDCA3 TUBG1 CCNB1 CCNF KATNB1 KIF2C NUSAP1 GTSE1 TADA3 CDC25C FASTKD4 CCNT1 RAD54L CDC20 ANGPT2 TREX1 E2F3
Column: pone.0040267.s006.docx-1-cell_cycle

Genes (58): ATF5 FANCI ANAPC11 CIT ZWINT BUB1B SKA2 RACGAP1 E2F1 CHAF1B SKA1 AURKB CCNA2 DLGAP5 BUB1 RAD21 NDC80 NUF2 PKMYT1 PBK CDC7 CDC25A XRCC2 BRCA2 NEK2 ESPL1 ANLN CDCA5 NRAS POLE CDC27 BIRC5 CDC45 E2F2 BRCA1 P3H4 E2F6 ING1 UHRF1 CDCA8 SPC25 EXO1 MKI67 CDCA2 MCM2 PTTG1 DSN1 STMN1 ASPM CEP55 KIF15 KNTC1 KIF22 SAC3D1 SGO1 CCNE2 SMC4 CCNB2
Column: pone.0040267.s006.docx-1-cell_cycle_1

Genes (11): VEGFA GINS2 TOP2A PGF ORC1 MCM7 FGF18 PML NPR1 POLD1 ERBB2
Column: pone.0040267.s006.docx-1-angiogenesis

Genes (30): POLQ CDT1 POLE2 CDC7 CDC45 CHAF1B PPP2R1A DNA2 TYMS ALKBH2 TOP2A MCM10 CHAF1A PNKP BRCA2 TREX1 POLD2 MCM2 CCNE2 TDG TWNK RAD9A ORC6 TDP1 POLE EXO1 BLM LIN9 POLA2 ATXN3
Column: pone.0040267.s006.docx-1-DNA_replication

Genes (38): CHAF1B POLE RAD54L GTF2H4 RAD21 FANCI KIF22 POLQ UNG BRCA1 FANCA PML SMUG1 RAD9A POLD1 TYMS BRCA2 FANCD2 CHAF1A FANCB EXO1 XAB2 UHRF1 RECQL4 TDG RUVBL2 POLE2 PNKP FANCG EME1 PRPF19 RAD51AP1 CSNK1E NUDT1 PTTG1 BLM H2AX XRCC2
Column: pone.0040267.s006.docx-1-DNA_repair

Genes (26): HLA-DPA1 HLA-DQA1 CFI IL6ST FCER1A IL10RA IL18R1 CD8A HLA-DPB1 B2M CLEC10A IL18RAP IL11RA IL7R CXCL12 CFH CFD BCL2 HLA-DRB4 TLR7 CCL14 IL7 IL15 IL16 TLR3 HLA-DRA
Column: pone.0040267.pdf-1-Unnamed_8

Genes (84): BCL2 SERPING1 CYBB B2M WAS CCL4L1 TLR3 PLA2G4C IL18R1 IL7 TLR1 ITGB2 IL7R NR3C1 PLAT IL10RA IL18RAP SCUBE1 IL11RA HLA-DPA1 AOX1 F8 CCL2 SERPINA3 STAB1 C3 FBLN5 AIF1 LY86 GHRL EPHX2 C1QA CCN2 CFD CCL19 CFI KLRG1 FCER1G FOS PLSCR4 NFATC4 ACVRL1 CD14 NLRP3 F13A1 CLEC7A LY96 CCL5 TPST1 NTRK3 CXCL12 STAT5A CCL14 AOAH C1QB GPR68 FCER1A F3 BDKRB2 ALOX5AP IL15 ELANE RBM24 HLA-DRB4 TLR7 MGLL PROS1 HLA-DRA IL16 ANXA1 CFH C1QC ZFP36 HLA-DPB1 RAB27A CD8A CX3CL1 CLEC10A ITGAL C7 C1S F10 CCR2 ANXA5
Column: pone.0040267.s007.docx-0-response_to_wounding
Caption: the tumor tissue samples, where differential genes were either up- or down-regulated (Table S1, **S2**)  Down-regulated genes in bladder tumor samples, compared to normal tissue samples. (DOCX)  Click here for additional data file

Genes (111): PLAAT4 ETS1 ADAMTS1 EDNRA TGFB3 GLI2 PMP22 CD33 ADAMTS8 TIMP2 CFI HLA-DQA1 OSR2 ZMYND11 IL7 HHIP SERPINF1 IL10RA PLPP1 EMP3 STAT5A HLA-DRB4 PAFAH1B1 COL4A3 HLA-DPA1 TGFBI CD8A TNFSF12 BCL2 PTCH1 TLR7 BTG1 CLEC10A IGFBP7 NDUFS4 TSPAN2 PDGFD CD86 CD47 CCND2 CSF1R GLI1 GPNMB CD160 ST8SIA1 JAK2 GAS1 SMAD4 ZEB1 TGFBR2 IL7R MAPRE2 CXCL12 PDGFC RUNX3 AXIN2 ELANE ZBTB16 CFH ANXA1 IL11RA SKAP2 GAS6 GJA1 LIFR PDGFRA CCL14 NCK1 CGRRF1 IGFBP6 CTTNBP2 FGF9 DDR2 CDV3 B2M CAV2 CAV1 AIF1 IL18RAP KAT2B BIN1 LRP1 NUMB CDKN1C PGR CD74 HLA-DPB1 BTG2 HLA-DRA TGFB1I1 FCER1A NDN IL6ST CCDC88A MPL GHRL MAP3K20 LY86 STAT4 ACVRL1 ANG CNBP TLR3 SLAMF1 CFD CDK6 LDOC1 IL15 RERG RPS4X ITGAL
Column: pone.0040267.s007.docx-0-cell_proliferation

Genes (94): TNFSF12 CD8A ROCK1 ZBTB16 IL7 P2RX1 GULP1 SNCA TCIM HLA-DPA1 DNASE1L3 CFH TLR3 CD14 ITGB2 PTGIS PEG3 CRYAB MAGEH1 RNF130 APIP PDCD4 FAS NLRP3 JAK2 IL7R HLA-DRA BCL2 GADD45A RTN4 IL10RA FAIM2 TNFRSF19 PLAGL1 PRF1 CASP12 PRNP ARHGEF6 CD2 GZMH HLA-DRB4 SIAH2 HLA-DQA1 EDAR HLA-DPB1 IL11RA LGALS1 TLR7 GHRL FCER1G CXCL12 IL18R1 IL15 MOAP1 BNIP2 ALDH1A3 ACTC1 ESR1 PRUNE2 RUNX3 SOCS2 STAT5A CCL2 TGFB3 CCL14 BTG1 FCER1A APBB2 KLRK1 COL4A3 ANXA1 SNRK IL18RAP LITAF SFRP1 CFI RABEP1 MAP3K20 B2M CFLAR RRAGA CFD GJA1 API5 IL16 GZMA ANXA5 CASP1 NTF3 BTG2 TPT1 LY86 CLEC10A CD74
Column: pone.0040267.s007.docx-0-apoptosis

Genes (63): IL7R CXCL12 FCER1G CCR2 B2M HLA-F LY96 KLRK1 IL18RAP CD8A CD74 CCL19 FCER1A CCL5 HLA-DRB3 LY86 SERPING1 HLA-DPA1 TLR1 FAS CLEC10A CLEC7A HLA-DQA1 TNFSF12 GZMA HLA-DRA HLA-DMB CD6 C1QB IL7 STAT5A BCL2 CX3CL1 WAS C7 IL15 CCL2 CFH C1QC ETS1 IL6ST CFD CD209 CD7 F3 FYB1 CFI C1QA TLR7 C1S CCL4L1 C3 CCL14 HLA-DRB4 CD14 ZEB1 RBM24 LILRA2 CLEC4A PAG1 CD86 HLA-DPB1 TLR3
Column: pone.0040267.s007.docx-0-immune_response

Genes (108): DES SYNM ROCK1 IL10RA HLA-DRB4 GSN PKD2 MYOT CALCOCO2 PAFAH1B1 CLEC10A TUBB6 SGCA B2M IL15 CFD EPB41L2 FLNC MAPRE2 MYO1F FERMT2 PLEKHH2 PDLIM3 PDE4D HLA-DQA1 TLR3 TPT1 SORBS2 WIPF1 KIF13B CFI PTP4A1 CALD1 JAK1 AKAP11 LYST DCTN6 AMOT CFH PRDM8 AMPH BIN1 SPIRE1 BCL2 SYNE1 DSTN HLA-DPB1 GYPC SORBS1 MYO1G HLA-DRA FCER1A PARVG VCL CGNL1 TGFB1I1 JAK2 CLIC4 ANKRA2 SGCE VIM TNNT3 IL11RA ACTR10 ACTA2 PARVA MYOM1 LMOD1 TPM2 KIFAP3 FLNA HINT1 PALLD HLA-DPA1 ANXA1 MAP1LC3B CCL14 TMOD1 FYB1 NEIL2 IQGAP1 GABARAPL1 MYOM2 NUDT21 SSPN ACTG2 UTRN EPB41L3 TPM1 WAS PLS3 MYL9 MAP1B TLR7 MYH11 KIF2A FNBP1 FAM110B PCGF5 DOCK2 CXCL12 PCM1 ACTC1 CD8A STOM NDN GABARAPL2 NES
Column: pone.0040267.s007.docx-0-cytoskeleton

Genes (121): DPT CDH11 SCARF2 HLA-DRA CXCL12 CNTN1 CCL2 HLA-DRB4 IL18R1 CDON CFI MGP CCN2 CPXM2 CD47 COL16A1 VCL IL16 HLA-DPA1 IL7R IL7 ZEB2 ITGAL JAM2 FERMT2 ITGA8 IL15 HLA-DPB1 COL13A1 COL5A1 CD209 TGFB1I1 PCDH7 BCL2 LAMA3 CFD LPXN PKD1 CLEC4A F8 CCL4L1 CNTNAP1 ACVRL1 IL18RAP HLA-DQA1 ATP2A2 EDIL3 COL6A2 SPON1 COL4A6 ITGB2 SRPX TLR7 SIRPA THBS2 AEBP1 SCARB2 PGM5 CDH17 B2M CD2 STAB1 VCAM1 CDK6 CD6 COL6A3 CFH IL11RA PKD2 CX3CL1 PPFIA2 COL4A3 EMILIN1 LAMB2 TSPAN2 NLGN1 CCL5 IL10RA SSPN ISLR CD8A CLDN5 COL14A1 ROR2 LGALS4 TNC NRXN2 PCDH18 COL15A1 FBLN5 TGFBI LAMC3 EMCN SGCE DCHS1 LAMA2 CD33 MFAP4 SORBS1 CLEC10A PARVA STAT5A CD84 IL6ST CCL14 DLL1 BOC EPDR1 CYTIP COL6A1 COL21A1 NELL2 DDR2 PARVG GNE CADM3 TLR3 IGDCC4 FLRT2 JAML GPNMB
Column: pone.0040267.s007.docx-0-cell_adhesion

Genes (32): B2M EMCN ANPEP CLEC10A CD8A HLA-DRA CCN2 COL4A3 TLR3 FCER1A BMP4 CCL14 AMOT ANG STAB1 CFD TNFSF12 HLA-DRB4 BCL2 ACVRL1 HLA-DQA1 CFI GHRL EPAS1 HLA-DPA1 SERPINF1 CXCL12 BTG1 COL15A1 FGF9 HLA-DPB1 CFH
Column: pone.0040267.s007.docx-1-angiogenesis

Genes (41): ANXA5 NTRK3 IL7R TLR3 CD8A IL11RA CFH F8 CCL14 FBLN5 PLSCR4 IL7 IL18RAP TLR7 IL6ST ACVRL1 SERPING1 CFI IL15 SCUBE1 PLAT HLA-DQA1 BCL2 F13A1 PROS1 IL18R1 IL16 HLA-DRA HLA-DPA1 CXCL12 HLA-DRB4 FCER1A RAB27A F10 B2M F3 IL10RA HLA-DPB1 WAS CLEC10A CFD
Column: pone.0040267.s007.docx-1-wound_healing

Genes (22): CCN2 FCER1A HLA-DPA1 B2M GLI1 HLA-DPB1 HLA-DRA CFD CLEC10A HLA-DRB4 NFIA NFIX CCL14 CD8A BCL2 CXCL12 GLI2 CCDC88A TLR3 HLA-DQA1 CFI CFH
Column: pone.0040267.s007.docx-1-DNA_replication

Genes (22): BCL2 HLA-DQA1 CLEC10A CRY2 GADD45A HLA-DPB1 CCNH CFD CCL14 CFI BTG2 HLA-DPA1 TLR3 B2M HLA-DRA CD8A HLA-DRB4 CFH CXCL12 FCER1A NEIL2 GTF2H5
Column: pone.0040267.s007.docx-1-DNA_repair

Genes (63): CFI JAK2 GADD45A FGF9 HIC1 NDN TLR7 CGRRF1 DIRAS3 HLA-DRA CXCL12 KAT2B PKD2 CDK8 PTCH1 IL18R1 PDGFC RBL2 CD8A PPP3CB B2M CFH BCL2 APBB2 IL16 PDGFD CCND2 ARHGAP20 HLA-DQA1 RECK HLA-DRB4 RPS4X IL6ST MAP3K20 IL11RA GAS1 CFD FCER1A HLA-DPA1 IL7 CLEC10A ZMYND11 AIF1 RUNX3 AXL WEE1 CCNH CCL14 TLR3 BIN1 SASH1 PDCD4 IL15 HBP1 IL10RA CDK6 IL18RAP STAT5A HLA-DPB1 CDKN1C PLAGL1 IL7R BMP4
Column: pone.0040267.s007.docx-1-regulation_of_progression

Genes (83): PDGFC PPP1CB TLR3 HIC1 HLA-DQA1 CCPG1 ARHGAP20 GAS1 IL18RAP MAPRE2 PRUNE2 CFH IL11RA GPR132 RECK IL15 CDKN1C RGS2 IL18R1 HLA-DRB4 HLA-DPB1 BIN1 FGF9 IL7R CALM1 PCNP NDN SIAH2 HLA-DPA1 PAFAH1B1 PDGFD KAT2B PLAGL1 GFI1 CFI MAP3K20 CCND2 IL10RA BCL2 CCNH CGRRF1 BMP4 AXL SASH1 TACC1 UBB TCF7L1 IL16 PPP3CB RPS4X DUSP1 PTP4A1 IL6ST RUNX3 GADD45A APBB2 CCL14 HBP1 NEK1 CXCL12 IL7 RBL2 FCER1A JAK2 DIRAS3 PDCD4 CD8A HLA-DRA B2M PKD2 WEE1 STAT5A ZMYND11 PAM AIF1 CLEC10A GSPT2 PTCH1 CFD ANXA1 CDK8 CDK6 TLR7
Column: pone.0040267.s007.docx-1-cell_cycle

Paper: PMC3433484
